Paper: PMC7035315
Source: Rummagene, which extracts columns of genes from supplementary tables. Genes are given as human symbols even where the study used another organism, and not in the table's order.

Column: 41467_2020_14803_MOESM4_ESM.xlsx-Figure_5-gene
Genes (28): AGBL1 CD2BP2 CDC27 CDK12 COL24A1 DIS3L2 EFCAB6 EPHA8 ERAP2 ERICH6B FMNL2 FOXR1 ITPR2 KIF20B KIF9 KNG1 LRTM1 NRCAM OOEP OVCH1 PER3 PLIN3 PNMA8A POLR1A THADA TLL1 TLN2 UBE2W
